Paper: PMC7388386
Source: Rummagene, which extracts columns of genes from supplementary tables. Genes are given as human symbols even where the study used another organism, and not in the table's order.

Column: or-44-03-0939.nxml--Unnamed_1
Caption: (E) PIK3CB, (F) VAV1 and (G) CIP2A by STRING database. Table IV (AGS) and **Table V**  List of differentially expressed proteins involved in different biological processes in SNU484 cells treated with ScutellareinProteinTLR2PDE2AHIP1RPIK3CBSYCP1TMF1TUBGCP5OFD1PIBF1ZW10PLEKHG5NLRP2PTPRHEPHB2DDX42USP28
Genes (16): DDX42, EPHB2, HIP1R, NLRP2, OFD1, PDE2A, PIBF1, PIK3CB, PLEKHG5, PTPRH, SYCP1, TLR2, TMF1, TUBGCP5, USP28, ZW10
